Paper: PMC5087767
Gene lists read by software from the paper's tables and supplementary files (Rummagene). Names were converted to human gene symbols, whatever the organism studied; row order is not kept.

Column: ijn-11-5531.nxml--Formula
Caption: state at room temperature were first investigated. Ten mixtures were prepared, as depicted in **Table 1**  Composition of LCG constructing phase diagram (lecithin/capryol G90/water)F1F2F3F4F5F6F7F8F9F10
Genes (8): ATP5PF F10 F2 F3 F5 F7 F8 F9
